Source: Rummagene, which extracts columns of genes from supplementary tables. Genes are given as human symbols even where the study used another organism, and not in the table's order.

Genes (20): CCL2, CD24, CD7, GNLY, GSTP1, HOPX, HSPA1A, HSPA6, KLRB1, KRT18, KRT81, KRT86, MT1G, MT1H, RARRES2, SOD2, SPP1, VIM, XCL1, XCL2
Column: 40001_2024_1689_MOESM1_ESM.docx-0-0

Genes (19): C1QA, C1QB, C1QC, CCL4L2, CD27, CD8A, CST3, CST7, DUSP4, FXYD2, GZMK, HLA-DPA1, HLA-DPB1, HLA-DQB1, HLA-DRA, HLA-DRB1, HLA-DRB5, LAG3, RGS1
Column: 40001_2024_1689_MOESM1_ESM.docx-0-1

Genes (19): AIF1, ANXA1, CD52, CRIP1, CTSS, FCN1, GPR183, IL1B, IL7R, LMNA, LST1, LTB, LYZ, RGCC, S100A12, S100A8, S100A9, SLC2A3, VCAN
Column: 40001_2024_1689_MOESM1_ESM.docx-0-2

Genes (16): ADIRF, APOM, CD52, CD8A, CD8B, CTSW, DPEP1, FABP1, GSTA1, GSTA2, GZMA, GZMH, HPD, ITM2C, PCK1, RBP4
Column: 40001_2024_1689_MOESM1_ESM.docx-0-3

Genes (20): ADIRF, ALDH2, ALDH6A1, ALDOB, BATF, CCR8, CTLA4, DCXR, FOXP3, GLYATL1, IL32, LTB, MIOX, PCK1, RBP4, RIDA, TBC1D4, TIGIT, TNFRSF18, TNFRSF4
Column: 40001_2024_1689_MOESM1_ESM.docx-0-4

Genes (16): ACSM2A, AREG, CCL3, CCL4, ELF3, FGFBP2, GNLY, GZMB, KLRB1, KLRD1, KLRF1, RNF213, SLC47A2, SPON2, UNC5CL, VMP1
Column: 40001_2024_1689_MOESM1_ESM.docx-0-6

Genes (20): CD24, CD7, CKB, DEFB1, GNLY, HOPX, HSPA1A, HSPA6, KLRB1, KNG1, KRT81, KRT86, PPP1R1A, PVALB, S100A2, S100A6, TUBB2B, UMOD, XCL1, XCL2
Column: 40001_2024_1689_MOESM1_ESM.docx-0-7

Paper: PMC10825992
